Source: Rummagene, which extracts columns of genes from supplementary tables. Genes are given as human symbols even where the study used another organism, and not in the table's order.

Genes (6): CD44 PROM1 PLXNB2 ANG CD24 ITGA6
Column: 42003_2020_750_MOESM8_ESM.xlsx-Fig_6c-Unnamed_1
Caption: Supplementary Data 6

Paper: PMC6962460
